Paper: PMC4355215
Source: Rummagene, which extracts columns of genes from supplementary tables. Genes are given as human symbols even where the study used another organism, and not in the table's order.

Column: v1.xml-Table_2-TLR
Genes (5): TLR8, TLR3, TLR9, TLR2, TLR7
